Paper: PMC10949218
Gene lists read by software from the paper's tables and supplementary files (Rummagene). Names were converted to human gene symbols, whatever the organism studied; row order is not kept.

Column: jop-165-820-s001.pdf-37-Target
Genes (6): TRPV1 TRPV3 TRPV2 TRPV4 TRPV6 TRPV5
